Paper: PMC10920475
Gene lists read by software from the paper's tables and supplementary files (Rummagene). Names were converted to human gene symbols, whatever the organism studied; row order is not kept.

Column: 10875_2024_1673_MOESM1_ESM.docx-0-Human_Gene
Genes (6): CXCL1, CXCL8, GAPDH, ICAM1, IL17RA, VEGFA
